Source: Rummagene, which extracts columns of genes from supplementary tables. Genes are given as human symbols even where the study used another organism, and not in the table's order.

Genes (18): TNFSF11, HMGA1, EIF2AK2, POU5F1, GATA2, IL12B, MAX, IL12A, DAZ2, IFNAR1, CSF1, KIT, MYC, GRK5, NPC1, PTPN11, IRF9, MYCN
Column: 13293_2019_259_MOESM4_ESM.xlsx-Sheet1-Upstream_Regulators_for_BV_XX_TFs_EREs
Caption: ingenuity pathway analysis independently on the XX- and XY-enriched TFs and EREs (Additional file **4**)  Dataset S2. Ingenuity Pathway Analysis Upstream Regulators (XLSX 9 kb)

Genes (7): BRCA1, STAT1, NFKB1, TP73, PRDM14, MYB, KDM2B
Column: 13293_2019_259_MOESM4_ESM.xlsx-Sheet1-Unnamed_3
Caption: ingenuity pathway analysis independently on the XX- and XY-enriched TFs and EREs (Additional file **4**)  Dataset S2. Ingenuity Pathway Analysis Upstream Regulators (XLSX 9 kb)

Genes (70): HSD17B13, IQCB1, SYCP2, OSBPL10, MYO15B, TANGO2, CORO2B, LRRC1, PZP, DUOX1, MAFA, ADPRM, FAM162B, NPAS3, COL26A1, MDGA1, KIT, EEF1AKMT3, CROCC, EFCC1, TRIM9, PLCH2, PDE4C, GABRB2, CITED4, FAM89A, CCDC17, ADAM32, SPRY4, XCL1, TRIM7, IGDCC3, EPS8L2, RGS22, TPD52L1, LRTM1, TCF15, BAALC, ACSS1, COPS7B, FBP2, RAB37, SCUBE2, BHLHE40, KLHL35, CDH23, MYO3B, DPYSL5, VWA3A, ANKRD23, FAM184A, NANOS3, PIK3R6, AADAT, SLC26A4, IFI44, DUSP15, NUDT8, RUNDC3A, GIPC3, SLC4A11, PJVK, GNRH1, PRTG, HEXIM2, MPPED1, PIWIL2, HPCAL4, CCDC83, CYP4X1
Column: 13293_2019_259_MOESM15_ESM.xlsx-Sheet1-Shared_biased_genes_between_Mouse_Heart_and_Human_Left_Ventricle
Caption: are enriched in females and males, respectively, in both mouse and human (Additional file **15**)  Dataset S9. Sex-biased Genes Shared between Human and Mouse Adult Hearts (XLSX 13 kb)

Genes (327): GAN, CDYL, SEMA3A, NECTIN3, YWHAQ, BSCL2, DNAJC3, TMEM97, TREM2, EXOC7, SLC2A9, ILDR2, EFTUD2, DOCK3, FCGBP, ERLN, SERINC5, ADNP2, SPN, TMEM252, XRCC4, HMGCS2, SLC7A2, FADS1, TRIQK, ADAMTS15, ITGAM, IQUB, EZR, MCTP2, PDPN, NHSL1, ICMT, CD226, CHN2, BMP2K, ADAMDEC1, POSTN, ADAMTS6, GUCA1A, NFAM1, FZD1, FRRS1, SORT1, IGFBP2, YIPF5, GMNC, ZSCAN30, NCKAP1L, MUC5B, MEP1A, FGF14, GDPGP1, FGFRL1, TENM2, THRA, LNX2, SYVN1, ROCK1, ZBED4, SNX7, FIGN, NEFM, NPNT, MTHFR, TUBGCP4, NPTN, TLCD4, TENT5B, XBP1, MACROH2A2, CRB1, ATP7B, CLSTN1, DCBLD2, EXOC5, HMGCR, PARN, SFMBT2, WDPCP, PLEKHA7, FAM3C, PAM, ACAT2, GUCA2A, GUCY2C, CDCP1, GGCX, EYA4, SCN10A, GLB1, GLE1, B4GALNT3, MCM4, BEST3, ABHD12, GPR137B, RCAN3, MGAT5, RAB6B, LMCD1, ABAT, FNDC9, KNSTRN, ESYT3, SLC38A1, HOGA1, RAMP1, CCDC8, SYNJ1, PTPN14, LARS2, CHRM2, NOS1AP, CDHR5, ABHD2, APOB, MAP3K9, NUCB2, PTPDC1, ZDHHC2, CD163, RAB11FIP4, TMEM127, SHC4, REST, HSPA5, RALGPS2, CNN1, CGNL1, RPS6KA2, ARHGAP24, PRIM2, GADL1, POLD2, CHPF2, NECTIN1, CNPPD1, ARG2, NPPA, CD101, UBE2V1, PTAFR, MRC1, FAM168A, CCDC134, VANGL1, RNF169, GM2A, DNAJC6, CD68, M6PR, ABI1, TSPAN18, ELOVL6, SYPL2, BAMBI, NUP155, PAQR3, GSR, BSN, SLC13A4, CNTN3, KLHL3, SERPINA10, ATP6V1A, PITPNA, PDIA6, INTS5, HSDL1, CITED2, AP4E1, NCAM1, B3GALNT1, MMS22L, IGSF9B, CBS, GAB2, ARSG, PXMP4, KDELR3, CASQ1, GPR17, FAH, ALG11, IKZF2, POLH, ITGB2, ATP2B4, ANKRD63, GSE1, ITGA9, SYT5, ACVR1, HAT1, TXNDC5, DRC9, PIGH, IBTK, PCDH20, LRWD1, CD84, SEL1L, DNAL1, C1QB, TRPM7, IP6K3, MYEF2, ERBB4, TXK, SEMA5A, LILRB4, SH3GL2, EHF, NLGN1, CELSR1, CERS6, KCNH2, TMEM185B, CTSB, RAD50, WLS, ARSB, ETV1, IFNLR1, LRP12, FOXK1, C3AR1, MROH1, MAGI3, SNRNP48, VRK2, ROR1, SMAP1, FBXO9, CTNND2, ZDHHC20, HK3, PCDHA9, STOML1, COL23A1, PIGS, STAG1, TBX20, CDHR2, SEMA3C, FAM13B, SLAMF8, SREBF2, UTS2R, MEIS2, TPPP, TEC, PKD1, MTSS1, TMEM198, CD180, HPD, LRPAP1, PIK3R5, ENTPD8, CHID1, ZIK1, LAD1, STARD4, SGMS2, DHCR24, SLC1A4, ST3GAL1, CALU, REPS1, ACACA, SLC36A4, DSC2, C1QC, KBTBD11, OXTR, ABCC3, TBC1D1, QPCTL, ORMDL2, DLG2, DPY19L1, RNF121, GPRIN3, SLCO2A1, IGSF5, MACROH2A1, ANKRD27, FKBP2, PEG3, PHACTR1, CCDC18, CLEC5A, ALDH1L1, PLCXD3, DOK5, TTK, TENT5C, SDF2L1, RNGTT, TBCCD1, SFXN1, MARCO, MSR1, EFNA5, MICAL2, F5, ITGA3, FASN, LRP4, PTPRJ, GPRC5B, WDFY3, GRAMD2B, LGR5, MARCHF3, RAD54L2, CDCA7L, RNF41, FAM180A, PGR, TSPAN5, PLS1, DTL, ANKRD26, ZBTB7B
Column: 13293_2019_259_MOESM15_ESM.xlsx-Sheet1-Unnamed_1
Caption: are enriched in females and males, respectively, in both mouse and human (Additional file **15**)  Dataset S9. Sex-biased Genes Shared between Human and Mouse Adult Hearts (XLSX 13 kb)

Paper: PMC6727560
